Source: Rummagene, which extracts columns of genes from supplementary tables. Genes are given as human symbols even where the study used another organism, and not in the table's order.

Genes (27): AURKB, BLK, CSF1R, FLT3, GRK4, GSK3A, GSK3B, HIPK1, HUNK, LCK, MAP2K5, MAP3K14, MAP3K19, MAP3K7, MAP4K4, MINK1, NEK3, NTRK1, NTRK2, PDGFRB, PIKFYVE, PIP4K2C, SRPK3, STK33, TBK1, TNIK, TYK2
Column: jm5c02924_si_001.pdf-4-Protein

Genes (48): ABL1, ACVR2A, ACVR2B, AURKA, AXL, BMP2K, BRAF, BUB1, CDKL1, CDKL2, CILK1, CLK1, CSNK1A1, CSNK1E, DAPK1, DCLK1, DDR1, DDR2, DYRK1B, EPHA4, ERBB3, GAK, GRK1, INSR, IRAK4, JAK1, KIT, LATS1, LIMK1, MAP2K2, MAP2K3, MAP4K3, MAP4K5, MAPK12, MYO3B, NEK10, NTRK3, PDGFRA, PIP5K1C, RET, STK17B, STK24, STK26, STK36, STK38, TLK1, TNK1, TTK
Column: jm5c02924_si_001.pdf-5-PIP5K1A

Genes (47): AAK1, CDK19, CDK5, CDKL3, CSNK1G2, CSNK1G3, DAPK3, DMPK, DYRK1A, DYRK2, EPHA5, EPHA6, EPHB1, EPHB2, EPHB3, ERBB2, ERN1, FLT4, HASPIN, IRAK1, ITK, KDR, LIMK2, MAP3K1, MAP3K10, MAP3K13, MAP3K9, MAP4K1, MAPK9, MERTK, MTOR, MUSK, NLK, NUAK1, PIK3C3, PIP4K2B, PRKACA, PRKCE, RIPK1, RPS6KA2, RPS6KA6, RPS6KB1, STK11, SYK, ULK1, WNK2, YES1
Column: jm5c02924_si_001.pdf-6-PKMYT1

Genes (48): ABL2, AKT3, CAMK2D, CAMKK1, CDC42BPB, CDC42BPG, CDK11A, CDK18, CDK3, CLK3, CSK, DCLK2, EPHA8, EPHB4, ERBB4, FES, HIPK4, INSRR, IRAK3, JAK2, MAP3K11, MAPK1, MAPK10, MAPK3, MAPK6, MAPK8, MAPKAPK2, MARK1, MARK2, MATK, MET, MYLK3, NEK4, NEK5, NEK6, PHKG1, PIK3C2B, PIK3CA, PRKCI, RPS6KA1, RPS6KA3, SIK1, STK16, STK35, STK38L, TIE1, TRPM6, WNK4
Column: jm5c02924_si_001.pdf-7-FGR

Genes (49): ACVR1, AURKC, BMX, BRSK2, CAMK1, CAMK2G, CAMKK2, CDK15, CDK9, CDKL5, CHEK1, CHUK, CIT, COQ8A, CSNK1A1L, FGFR1, FGFR2, FGFR3, FLT1, IKBKB, JAK3, LYN, MAP3K3, MAP3K5, MAPK15, MARK3, MARK4, MAST1, PAK3, PAK5, PHKG2, PIK3CG, PRKCH, PRKCQ, PRKD3, PRKX, PTK2, RIOK1, RIPK2, SGK1, SGK3, STK25, STK32C, TAOK2, TEC, TNK2, ULK3, WEE1, WEE2
Column: jm5c02924_si_001.pdf-8-PIM3

Genes (49): ACVR1B, ACVRL1, AKT1, AKT2, ALK, ANKK1, BMPR1A, BMPR1B, BMPR2, BRSK1, BTK, CAMK1D, CAMK1G, CAMK2A, CAMK2B, CAMK4, CASK, CDC42BPA, CDK11B, CDK13, CDK14, CDK16, CDK17, CDK2, CDK4, CDK7, CDK8, CHEK2, CLK2, CLK4, COQ8B, CSNK1D, CSNK1G1, EIF2AK4, GRK2, GRK3, MAP3K6, MAPK13, MAPK14, MAPK4, MYLK4, MYO3A, PRKG1, ROCK1, RPS6KA5, SRMS, STK17A, TNNI3K, ULK2
Column: jm5c02924_si_001.pdf-9-RIOK3

Genes (48): CSNK2A2, DAPK2, DCLK3, DSTYK, EIF2AK1, EIF2AK2, EPHA1, EPHA2, EPHA3, EPHA7, EPHB6, FER, FGFR4, FRK, FYN, GRK7, HCK, HIPK2, HIPK3, IGF1R, IKBKE, LATS2, LRRK2, LTK, MAK, MAP2K1, MAP2K4, MAP2K6, MAP2K7, MAP3K12, MAP3K15, MAP3K2, MAP3K4, MAP4K2, MAPK11, MAPK7, MAPKAPK5, MELK, MKNK1, MKNK2, MST1R, MYLK, MYLK2, NEK1, NEK11, NEK2, NEK7, NEK9
Column: jm5c02924_si_001.pdf-10-CSNK2A1

Genes (49): OXSR1, PAK1, PAK2, PAK4, PAK6, PDPK1, PI4KB, PIK3C2G, PIK3CB, PIK3CD, PIM1, PIM2, PKN1, PKN2, PLK1, PLK2, PLK3, PLK4, PNCK, PRKAA1, PRKAA2, PRKACB, PRKCD, PRKD1, PRKD2, PRKG2, PRP4K, PTK2B, PTK6, RAF1, RIOK2, RIPK4, ROCK2, ROS1, RPS6KA4, SBK1, SGK2, SIK2, SLK, SNRK, SRC, SRPK1, SRPK2, STK10, STK3, STK32A, STK32B, STK39, STK4
Column: jm5c02924_si_001.pdf-11-NUAK2

Genes (15): MAP3K20, TAOK3, TEK, TESK1, TGFBR1, TGFBR2, TLK2, TSSK1B, TSSK3, TXK, TYRO3, VRK2, WNK1, WNK3, ZAP70
Column: jm5c02924_si_001.pdf-12-TAOK1

Paper: PMC12794186
